Paper: PMC12152191
Gene lists read by software from the paper's tables and supplementary files (Rummagene). Names were converted to human gene symbols, whatever the organism studied; row order is not kept.

Column: 41419_2025_7719_MOESM2_ESM.xlsx-2D_Day7vs0_gene_summary-id; 41419_2025_7719_MOESM2_ESM.xlsx-2D_Day14vs0_gene_summary-id; 41419_2025_7719_MOESM2_ESM.xlsx-3D_Day7vs0_gene_summary-id; 41419_2025_7719_MOESM2_ESM.xlsx-3D_Day14vs0_gene_summary-id
Genes (2314): PPP2R2C, HACD2, ACADSB, PIP4K2A, NDST1, SLC6A14, MMP21, DUSP3, PROS1, CA3, PTPRK, NR1I2, SPR, PTH1R, NTRK2, SLC3A1, HIPK3, EPHA4, CACNA2D2, ALDH1B1, BEGAIN, CSNK1G3, HSD17B6, LAP3, MOK, SCNN1A, ALDH3A1, PI4KB, PDE8A, CD55, PPP2R2D, PPM1L, IBTK, AKAP3, GLYATL1, GRIK5, PDK1, PKIA, CDK13, RPL8, CDK14, TRIM28, IL3RA, LCMT1, NEK2, COX5A, CSNK1A1L, APOE, EGLN3, SLC19A3, HUNK, TNS2, BAIAP2L1, GSTM4, FNTA, CSF2RA, PLA2G2D, CHD1, PTP4A1, PPP1R14D, PPP2R2A, CYSLTR1, NDUFB3, GRIK3, EPHB4, MAPK7, LIMK2, NDUFA2, CA14, ACE, PLAUR, GALNT1, TSSK3, LDHAL6A, TF, DUSP15, PKMYT1, TGFBR2, MTR, PPBP, NT5C, STK11IP, BRDT, INPP5E, KCNE1, DBF4, PPP3CC, NEK7, NMNAT1, LRP1, OGFOD1, MC2R, CPT2, STK32B, SLC1A1, ZFY, MMUT, AHCY, FBP1, PTK2, FCSK, LGALS9, PSTPIP2, PPARD, GKAP1, AGXT2, GCK, SRR, PTPRF, DUSP11, RBP3, PTPRC, ACVRL1, DGKG, DAPK2, TNNI3K, IGFBP7, PARS2, DHRS4L2, MGST1, FAH, AMN, GNG2, PIK3R1, NPC1L1, IP6K3, DCLK1, PCYT1A, BMPR1B, CDK5, CA10, ITPK1, LRRK1, PTPN6, BCKDK, DUSP8, CIB2, EGLN1, REG1A, PACSIN1, EN2, AKAP5, PPM1A, BHMT, PLA2G1B, DTYMK, SLC25A12, GSTT2, ITPKC, GRIN3B, NAGLU, PTPRR, FPGS, SLC7A1, PIP4K2C, ISYNA1, NDUFS3, FOLH1, BDKRB2, SHPK, KSR1, C5, PSAT1, PPP1R12A, CDK5R1, TPI1, UQCRQ, GCAT, PRNP, CDK11A, NR3C2, EPHB6, KDR, SLC22A8, P4HA2, GABRQ, B2M, GAD1, SHMT1, SLC12A2, MAPK6, PDF, GAPDHS, PCBD1, GLUD1, TRAPPC6B, IP6K2, NDUFB1, PON1, ADCK1, TPMT, MYH14, ATP6V1C1, GRIK4, UQCRC1, NMT2, KCNK6, PKIB, NTRK1, CAMLG, DCPS, CCL8, COL2A1, CHKA, DRD2, CPO, AMY2B, GMDS, RPL15, PIP4K2B, MTNR1B, CA5A, AKAP7, SLC6A3, SLC7A9, PLIN3, SNX3, PEAK1, SRPK3, PPP2CB, CDH5, NRGN, ARPC2, RPL13A, SUCLG1, SLC12A1, PLOD3, NR1H3, ACY3, GLUD2, GLRX, PCSK2, CHRNB1, SULT2A1, CHIA, DUSP22, CPD, MAP2K7, GCDH, CDC25B, IL5, PDE8B, PLEKHA4, MYH7, PPM1G, HTR4, DPP6, SLC16A8, RPS6KB2, CANX, CAMK4, PPP2R3B, LCMT2, KCNN2, TTK, CRYBB1, PHOSPHO1, SMPD1, EXTL2, TGFBR1, KCNJ8, TREM1, GADL1, RCVRN, TBCK, ERBB4, WARS1, PNP, SERPINB3, XYLB, NDUFC2, SORD, NDUFA9, C1R, C1QA, TRIB2, RORA, HLA-DQA2, DDAH2, CA8, SLC25A18, PSTPIP1, NDUFA5, MAP2K6, CA4, TPH1, UHMK1, TSSK1B, MTRR, AKAP10, RIPK4, CKMT1A, NAPB, KCNQ3, GABRR1, CAVIN4, RDH12, NEU2, PTH, SKP1, CXCR1, GPR18, PMP2, TRAPPC6A, KSR2, CDK2, HSD17B11, WHR1, OAZ2, TIE1, IL4I1, TUBB, TSKS, KCNQ1, ENPEP, CA2, CDKL1, SLC12A3, DCK, PPCDC, CDC42BPA, CMA1, ADRB1, CALM2, MAN2A1, AURKA, HSPG2, NAGS, ABAT, DGKQ, HMGCS1, GLT6D1, ERN2, NT5C2, DCLK3, MAPK10, AK2, MAGI3, FCRL2, ETFDH, PCMT1, CAMKK2, CDK7, RAB5A, CYP2D6, AKT2, NR1H4, TPK1, SYTL4, ATP6V1B2, PTDSS2, PPP2R2B, TAOK3, THNSL1, PMVK, ADORA1, PPP1R9A, GLTP, PPP3CB, ARL5B, ALDH5A1, ZAP70, CEL, CAST, BAG1, CLCNKA, LDHAL6B, CACNA1D, DUSP7, TBXA2R, CHRM5, NDUFA11, ACSL4, FGFR1, GLP2R, NDUFS8, EPHA3, PURA, EPM2A, NCOA5, SLC1A3, F13A1, ETNK1, STK40, PROC, MYLK3, GLRB, TAB2, RPS6KA2, SCN1A, CRAT, SHARPIN, PTPN2, CELA2A, MED1, CTSK, PPIF, WARS2, AMY1A, ILK, TLR8, CLPB, GABRG2, PRP4K, RAB8B, ADRA2A, HRH4, HNMT, GAK, C1QC, RIOK1, SLC25A5, CYB5R1, PCK1, PPIA, PIP5K1B, PTPRG, NAGA, AGTR2, AKT3, RPS6KA3, DCD, MAN1A1, BMPR1A, TLK1, HAO2, TRIM33, MAPKAPK2, YARS1, PPP1CC, PNKP, PDXP, FGFR3, NNMT, GPX3, CAMK2A, PTPN18, HIBADH, HINT1, VRK3, ACACA, ANXA3, STK38L, SGPP1, PPFIA2, KCND2, MAPK3, CDKN2C, CASP7, CFB, NDUFB10, CD3E, GRM4, B4GALT1, GRK7, NPR1, MAP2K1, PLPP2, LYN, COQ8B, APOH, GPT2, PRKCZ, GPX6, CYTH3, PDP1, UQCR10, SGK2, DGKD, STK33, MGST3, CYB5A, NME3, SCN3A, HTR1E, EPHA1, QDPR, SERPINB6, LARS1, INPP5A, SHMT2, IRAK1, CCT3, AKR1A1, MTNR1A, PPP6C, CKS2, DBH, ACTR2, DDR1, KCNJ5, NLK, UCK2, OXTR, ARPC5, TARS2, S100A2, AK5, SLCO2B1, INSRR, CIB3, ADRB2, COX7C, SAR1B, CSNK1G1, TRIM24, SLC22A11, STK38, HRH1, DLG4, EPHB3, ACAT1, LPL, TAAR1, ACP3, RDH13, STK25, PPA1, AFG3L2, KCNMB4, DYRK2, JAK3, CACNB2, FXYD2, ITPKA, PRKG2, QPRT, CHRNA2, TPTE2, TNNC1, MOS, UGP2, ULK1, CHRFAM7A, HASPIN, FGA, ABCC2, PPM1F, GLYAT, CDK4, GNPDA1, AKAP9, MARK1, GABRA2, ALAS2, ERBB3, IKBKG, HSD17B8, STYK1, PANX1, MAP4K1, SST, TRAF3IP3, FOLR3, CA5B, AARS1, SSH2, NFE2L1, TUBA4A, SCARB1, KLK1, LIPA, FBP2, SMG1, RAMP3, CKB, CERKL, MAP3K1, PNCK, CAPN1, RIOK3, NID1, RFK, GRIK2, STMN4, GABRP, PPP1R12C, PTPN4, PGK1, OGFOD2, PLOD1, GCGR, F2R, BRAF, PTPRM, IARS1, PDC, KIDINS220, HPGDS, PRKX, AKAP12, STK32C, MCCC1, NDUFB9, SCYL3, PIGA, HTR1B, SCTR, HCK, HMGCR, PRKDC, SLC23A1, AGTR1, HPD, RIPK1, WNK1, PPAT, MAPK14, PPEF2, SEC14L4, VKORC1L1, SDHA, TUBB2B, TOP1MT, ULK4, NPR3, APCS, CDA, CES1, GMPR, ACP4, LTK, ARPC1B, CRYZ, KCNJ12, CLC, HACD1, SEPSECS, PTPRO, KCNN3, CHKB, ISG20, GNE, KCNJ6, MAP2K4, PPP1R16B, PPM1D, CACNA1C, PARK7, RPS6KA6, MMP26, NRIP1, NADK, RBP1, MAPK9, PLOD2, BRSK1, PICK1, SLC32A1, TUFM, PIK3R5, DECR1, HLCS, RLBP1, HMOX2, CALR, UGT1A9, SUCNR1, TNIK, ARSA, UCK1, TYRO3, SUCLG2, S100A7, PAK6, PRKCI, NPSR1, NEK5, ALPL, PTK2B, KCNQ2, DRD4, SAA1, STK3, FCGR3B, LARS2, PFAS, GPD1, SPTLC1, HIF1AN, STYXL1, MTTP, PDE3B, NDUFAB1, PRKAR1B, BMPR2, CNKSR3, DAO, CA1, TPSB2, DPP4, SERPINA5, ENOPH1, SLC25A10, PYCR2, EPHX2, VTN, MASP2, OTC, MTAP, PAM, IKBKB, M6PR, ADRA1D, SLC18A1, ALDH9A1, SFTPA1, INPPL1, F7, SCN5A, CAMK2D, PLAU, NEK3, PREP, PTPRA, PPP1R14A, DAPK1, STK24, TWF1, PANK1, TEK, HMGCL, CAVIN3, COX5B, CERK, CSF1R, PRKAR2A, CNR1, HAO1, GRK5, PPIH, MAP4K4, BRSK2, PYGL, TARS1, TUBA8, DHODH, NARS2, CYGB, REN, RPL23, G6PC3, CDKL3, MTMR7, CA12, PSKH1, MS4A1, PRKCB, YES1, SSH3, TAB1, UCKL1, TTBK2, TRPV1, CANT1, PFKL, PACSIN2, NDUFA1, CLPP, ALDH1A2, GALE, IL11RA, DNPEP, FN3KRP, MAST2, MGAT1, IFNAR2, ACP6, CDK5R2, PPP2R3A, DGKA, ANKK1, MMAB, AASS, STRADA, MLKL, AURKAIP1, GALM, PPP4C, TXNDC12, SNAP23, MMP7, ZC3HC1, CHRNA6, PHKB, KCNK3, CTLA4, CFD, MAP4K2, TCN1, DRD1, PDE9A, GUK1, ACVR1, P2RY12, KCNH2, PPP1CA, DDX39B, ADRA1B, HK1, PHYH, SCN9A, FGFR2, KCNH6, KRT12, DDC, CDK11B, OPRK1, HEXB, NEU1, SNRPA, PANK3, CLK1, INPP1, THAP12, MMP3, ATOX1, OPLAH, OAZ3, MARK4, GLDC, AKAP8L, MMP25, GUCY2C, GLP1R, MARCKS, FDXR, PTPRN, SLC16A7, VAMP2, SLK, BUB1B, PTPN13, BCR, INPP5D, PPM1E, MTMR11, PRG2, PRKAG2, BHMT2, GRM2, PIK3AP1, KIF1A, PTPRH, NDUFA8, STRADB, CTDSPL, MAP1A, NQO1, PISD, ADRA1A, STK32A, EPRS1, SPTBN1, MCFD2, LMTK2, GSR, CD3G, CDO1, PPP1R1A, CDC42BPG, GABRG1, SERPINC1, RYR1, GABRB2, GAPDH, ITGAL, SLC6A1, DUSP12, NMNAT3, TRPA1, SNAP25, AURKB, CS, RABGGTB, CHRM2, B4GALT3, PTGDR, LMAN1, SIRT3, PTPN20, FOLR2, DUSP10, SUCLA2, GSK3B, DUSP16, STK26, S100A1, KAT5, GIT2, GHRHR, S100P, GP1BA, PPP3CA, TFF2, PPP1R8, TRIO, ELOVL4, NAGK, CMPK1, CASR, SKP2, PDE4C, ART1, HIPK2, SPRYD3, EPHA7, CAMK2B, CAMK1D, PPP1R12B, HNF4G, PPP1R10, VRK2, GFER, IRAK3, SLC29A1, CACNB1, RTCA, GPX7, CPA1, GSK3A, GABRD, KCNN1, CRB2, BACE1, ZMYND8, CNKSR1, EPHB2, ULK3, SLC6A9, PTDSS1, GLRA2, GP9, AVPR1A, MBL2, FLT4, TK1, PROZ, RDH14, TYR, KDM5D, CD1A, ARF1, CTDP1, ALK, MAPK11, PTPN22, HLA-DQB1, SCYL1, PDE4B, GRIN2D, GRID1, CDC14A, FARSA, ALDH3B1, GRIN1, PADI3, CDC42SE2, NEDD8-MDP1, SCNN1D, MTMR3, ACE2, RXRB, PDLIM5, TAT, PDE1B, KYNU, VARS1, BCAT2, CCKAR, MAST4, EGFR, CBR1, SCN4A, PI4K2A, PTPN23, MAP3K7, PTPRE, S100G, PIK3CG, RAMP1, CACNB4, MAPKAP1, SERPINB2, PTGR1, PI4KA, CSNK1A1, NNT, CSNK1G2, SLC2A2, TACR1, MTMR10, SPHKAP, PGGT1B, ACAD8, INPP4B, PFKFB3, GABRB3, GFUS, PDE6H, HDC, AMHR2, SLC22A6, SIGLEC7, PPP1R9B, SLC6A7, TFPI, ABCG1, SLC12A7, OBSCN, IDE, VKORC1, STK11, FGB, IDH3A, UBC, CRH, KCNA1, PRKCD, PADI2, PTPN11, SLC25A20, PNLIP, SIGLEC1, SLC13A1, PDE3A, PHKG2, GABRG3, GSTA2, RNASE2, TXNRD1, PAEP, SLC16A2, DUSP19, MADD, SCMH1, NPPB, CDKN1C, CDK10, SIRPD, ACSL3, CHRNA1, ACHE, PPP2R5A, CTSV, KHK, P3H3, PSMA2, NDUFA7, CHRM4, PDE10A, AKAP11, RPS6KA1, CKMT1B, LGALS2, FN3K, NME2, SLC6A8, NARS1, SCN2B, HTR2B, MTFMT, DGKH, DBI, YARS2, NRBP2, ARL3, MAP3K13, DGKI, ACVR2A, DNTT, LRAT, PAICS, CACNA1B, CALM3, GZMB, PIK3C2B, ALPI, CALM1, MMP10, TSSK6, GK5, HLA-B, PHKA1, FCGR3A, NDUFB6, CFL1, PFN1, LIPF, RNASEL, GAD2, ECE1, LHPP, PFKM, PRSS3, ATP6V1A, GPX8, ADAM33, PFKFB4, CACNA1A, GK2, DYRK1B, GCH1, PTP4A2, TEC, CDKL2, ADH1C, POR, SLC6A5, NEK9, CACNA1I, PIK3CA, FAAH, VRK1, CDC7, PRKAB2, RIPK2, CTSS, CLCN2, ALPK1, LGSN, SRPK1, PARP15, GPX5, PNPO, PDHB, MINK1, CUBN, LCT, FGF4, NEK11, LTC4S, CD80, GUCA1A, AADACL2, LATS2, SYNC, EPX, LMTK1, IRAK2, IL6R, SDF2, MAPKBP1, PLPP3, OXT, DMPK, NDUFS4, DHFR2, GABRB1, FARS2, RSKR, SIK3, PTGS1, TRDMT1, PIK3C2G, TTN, TGM2, PRKD3, PPP1R13B, ACSL1, PRKCE, ADK, CDK12, ATP8A1, ODC1, GYG1, SERPINA1, TP53RK, GALK1, CYP3A5, C3, CDC42BPB, INPP5F, SOAT2, MMP28, PDK2, PLK3, PPP1R14C, SIK2, SLC9A1, SULT1A1, CDK15, EPHA6, IRAK1BP1, CD3D, SNRK, ACP5, CBS, CHRND, NR1I3, TRPM8, ARL1, MASTL, PTPRJ, PLK1, CHRNB4, PPP1R1B, STK36, SLC7A8, ELANE, PGK2, SCGB1A1, KCNK1, COX7B, NME5, VWF, PKN1, PRKACB, CD1D, SLC5A6, PTPRZ1, RNASE4, PTGIR, FGFR4, PDXDC1, HBG1, DUT, DGUOK, ABCC9, JAK2, CAMKV, PTGER3, ACCS, NME1, IDH3B, PTGER1, INPP5B, SLC13A2, DLAT, MTMR1, ACY1, PPM1M, CHRNB3, F2, TRAPPC5, PDHA2, HPN, STK10, TSPO, CACNA2D1, TK2, ATM, HSPA5, P4HB, MAP2K2, KCNJ11, CDKN2A, CD86, FCER1A, VDAC2, PCSK1, DHRS4, TRPM7, SLC7A2, SLC7A11, AVPR2, ASGR2, NADSYN1, CTDNEP1, GABBR1, HRH3, TWF2, PADI4, CACNG1, CTRB1, DOK1, NDUFS1, AARS2, KCNMA1, TUBA3C, AKAP14, UQCRB, CROT, DAPP1, MYL12A, PPFIA3, SPIRE2, METAP1, NDUFV2, KIF5B, TBK1, TPTE, COX7A1, PRPS1L1, NDUFS6, PTPN12, DSTN, PRKAA1, BRD4, GATM, MMP19, NR1H2, SYN1, FLT1, MAPKAPK5, ARF6, HADH, UBA1, RPS6KB1, HADHA, SBK1, MKNK1, RAMP2, PPIG, PDGFRB, LIPJ, HK2, PIP5K1A, CHRNA4, GSTO1, EPN1, PIM2, SOD1, KCNA4, SELE, GDI1, NDUFB7, PAPOLA, RIOK2, SLC1A6, SRMS, SGPL1, SLC1A5, PAK2, KALRN, METAP2, PTPRS, COX6A2, PDE6G, LIAS, PTEN, SLC25A15, MAP3K12, MUSK, IKBKE, KLK6, GABRA5, PKN2, PFKFB1, PLEKHA1, PAK4, ABCC8, GABRE, CKS1B, KRTAP5-3, PTP4A3, P3H1, ADH5, PFKFB2, MMP13, GOT2, QPCT, MTOR, PRKAB1, CDK19, F5, NUCKS1, FST, AKR1B1, PADI1, PRLR, PPP2CA, SIGMAR1, CDKN1B, ESRRG, STK4, GRIA2, CAPNS1, RARRES1, CLK2, HSPB8, BMP2K, PUDP, PTGR2, SPHK1, SSTR2, PDPK1, P3H2, EPHA2, GLS, PDK4, PIKFYVE, CACNB3, SLC12A4, ALLC, PRSS8, SLC16A4, IL2RB, KRT7, PAK3, IL2RG, TRAPPC3, ENO3, PRKCH, PDPR, ACVR2B, MAPK8IP2, SLC1A2, HIPK1, PTPN21, CDK3, SIRPA, CAMK1G, IFNGR1, MKNK2, ACSS2, SORCS3, DAPK3, STK17A, PPIB, PTPN3, SDS, ELSPBP1, ACTA1, CXCL10, MAOB, MYLK, BDH1, LYZ, CHEK1, DDR2, TYK2, GLS2, TRIB1, DCXR, GABBR2, MARK2, PLPP1, MAP3K10, CILK1, CHRNA7, GART, P2RY2, NSF, SELP, ADAMTS5, HLA-A, CYP2C18, POMK, AKAP8, CTSL, G6PC2, SEC14L3, SLC6A4, KIF3B, MTMR12, INPP5J, DOLPP1, CSK, NUAK1, GGCX, LTA4H, PPP1R3C, UPP1, MTMR2, BPHL, NDUFA6, BLVRA, GK, NTRK3, CLEC3B, PPP1R3A, MTMR6, LSS, AKAP4, FTCD, SMPD4, LCTL, FTH1, GABRA1, MYLK2, SLC18A2, WNK3, SBF1, RXRA, IYD, PANK4, ATP4A, CD46, TUBA1B, ATP5F1C, PTPRN2, PTGFR, EPHA5, DARS1, PRAG1, MMACHC, MAP3K9, PDE11A, ACAN, ILKAP, PYCR1, SLC12A5, PKDCC, ACYP2, TXK, HAL, AK8, GSTA4, HTR2C, WEE1, PRKRA, CTDSP2, NDUFV3, MINPP1, GNMT, PTPMT1, PIK3CB, IP6K1, TYROBP, CHM, LCN9, MMP24, PACSIN3, TTBK1, MAN1B1, AKT1, PFKP, AADAT, GRK3, RBKS, RPIA, TRPV3, CIT, GRK6, ATR, PPP2R1A, ASPA, IDH3G, ALAS1, BST1, PTGIS, SLC16A3, GRIA3, RENBP, RNASE3, SMOX, GBA1, TLR2, GUSB, PKIG, VDAC3, ACP2, TLL2, ARPC3, PTPN5, ADSS1, PCYT1B, ADCK5, GRK1, PTGER2, NOXO1, KARS1, PSKH2, GNAT1, ADRA2C, HGS, PDE7B, CSNK1D, WNK2, CGA, MSRA, LAT, KIT, SACM1L, PCCB, TESK2, ERO1B, AZGP1, OPRD1, CSNK2B, DGKB, FGGY, KAT2A, MAP3K4, ACACB, SLC16A6, RDX, UROD, GNB1, OAS1, HBB, DSTYK, RPL37, PDP2, LTA, HTR1F, GCSH, RIDA, LCN2, MAP3K8, CA7, SLC12A6, ITGA2B, ALDH1L1, RARG, PPP2R5C, CDKL5, SSB, ROCK1, GRM8, CHEK2, INSR, SPTLC3, CDK9, COMP, MMP16, MYLK4, TRAPPC1, CDC25A, ATP2A1, FECH, PLK4, TSSK2, PRKACA, ABCE1, KCNK2, WNK4, DCTD, C17orf75, PPP1R1C, PIK3R2, TNK2, SRPK2, PDE7A, KCNJ1, CLK3, RPL19, PYGM, PGA3, ALDH18A1, PRSS1, CKM, BRD2, ADH1B, G6PC1, AK4, SLC13A3, CYP2C9, SDSL, CD33, MTMR8, NGB, ADCK2, MUC2, SCYL2, NDUFV1, TAF1, NISCH, HSD17B10, ADH4, INS, FADS1, CDK8, ETNK2, PPP4R1, DUSP2, AURKC, GABRR3, HK3, CAMKK1, SLC6A2, LIPT1, EEA1, C4A, FNTB, TMLHE, GSTA5, TAOK2, GM2A, SCN4B, CDKN2B, PTPRD, ITK, MB, CRPPA, TRIB3, CUTA, TRPM6, RETSAT, NDUFA12, CDKN1A, MS4A2, CAMK2G, STK31, SLC8A1, DPH5, EPHA8, GAA, PPP3R1, GLRA3, DUSP18, KCNK9, MAP3K5, CACNA1S, PTPA, PRKACG, MPRIP, HRH2, ACVR1B, RPS6KA4, PSAP, PIP, ACOX1, MAPK13, PLPBP, TNFSF13B, CDC25C, PIK3R4, FSHR, SCN1B, DHRS11, ALDH3A2, PECR, HTR2A, PKLR, MMP11, HTR1A, TUBB1, MAK, SLC25A6, MAST3, PRKAA2, CDKN3, PDXK, ASS1, CHRNA10, TEX14, ACP1, CLPX, CKMT2, COXFA4L2, ATP5F1A, DPEP1, S100A4, F9, EARS2, NDUFC1, GLUL, STKLD1, PCTP, CDC14B, DGKE, MAP4K5, SULT1B1, NEK10, SPEG, EGLN2, HSD11B2, SLC25A22, CPE, PPP1R3F, ST14, CCR5, PPME1, PVR, CNR2, NMT1, SGK3, DRD5, IMPA1, GSS, SCN2A, ENPP2, S100B, SBK2, C8G, DHPS, PPEF1, ARHGAP26, SSTR5, CEACAM5, DYRK3, PKM, BCHE, GPRC5A, ELP1, AANAT, RAB9A, MTMR9, CPB1, B4GALT2, NEK4, THRA, SCN11A, HCRT, ADORA3, MGST2, CRP, SPINK6, SH3KBP1, PGD, PTK7, FTL, MAPK12, LMTK3, EPHB1, ARAF, ALPK3, ALOX5, MARK3, JAK1, ENPP3, TNK1, COQ8A, CAMK2N1, GSTA3, GGPS1, GNRHR, ROR2, PAK1, TRAPPC2, S100A13, CLK4, ESD, MYO3B, PBK, UGT3A1, LATS1, GOT1, S100A12, IFNGR2, MTMR14, FLT3LG, CD209, TAS1R2, NDUFB5, MAPK8IP1, AVPR1B, CHRNA5, GABRA4, GPX2, TNNI3, SOAT1, FYN, EIF2AK2, GIT1, ANXA2, MMP20, AGXT, PTPN1, PPTC7, SLC1A7, CYTH2, ATP2C1, GNGT1, PPP1R2, CTSF, PIPOX, F3, H6PD, GRK4, MAST1, LY96, NME4, AKAP6, PIM1, KCNMB2, ACAT2, AKR1B10, GRIA1, CAMP, TSSK4, SUOX, RAB7A, MAPK8IP3, SLC16A5, GRK2, RYK, PYCR3, FER, NDUFB4, OXCT2, LSM6, WDSUB1, MAGI2, ATP5F1B, PIK3CD, P4HA1, PHOSPHO2, BUB1, SCNN1B, PASK, BLVRB, STK39, APRT, NAGPA, CYP4A11, PKN3, HCN2, SCPEP1, ARPC4, MYO1D, PTPN7, MAPKAPK3, MVK, SYT2, TLR7, TAOK1, PRKD2, ENPP1, C1S, DARS2, CYSLTR2, LGALS7, KYAT3, SV2A, PPIC, RIPK3, HS3ST1, F10, PPFIA4, CSAD, CHRM3, PLA2G2E, MME, NCAN, MST1R, KYAT1, PGLYRP3, CA6, NME7, RPS6KC1, EPS8L1, MAT1A, NMRAL1, SMS, GSTO2, DUSP6, CSF2RB, CTNS, SGK1, IRGC, CARTPT, CHUK, GALK2, NTSR2, GLIPR2, IGF1R, MAP3K19, PPP1R11, CP, ITPA, EIF2AK3, PSPH, P4HTM, MAP4K3, PLA2G7, MERTK, CHRNE, RET, GUCY2D, CALY, EIF2AK1, GLA, HPRT1, COMTD1, PTPRB, PPP2R5E, RPL26L1, HLA-DRB1, GABRR2, TESK1, MR1, DHCR7, SCNN1G, RSL24D1, FPR1, ITGA4, CA13, CELA1, SFTPD, CHRNB2, C4B, SLC25A13, ULK2, UAP1, TLK2, F11, SLC7A4, PAK5, TAP1, SPHK2, CFTR, PRX, VAMP1, DNASE1, ERN1, PRODH, EHHADH, ARF4, RPL3, EEF2K, SLC25A4, MAP3K11, OPRL1, SEC14L2, PLCL1, NDUFS5, CPS1, HS3ST3A1, MCCC2, KCNMB1, TBXAS1, TRRAP, SPTLC2, NFS1, HPX, PIP5K1C, GRID2, BTK, FADS2, PDIK1L, AK1, KCNJ3, NRBP1, FCER1G, PHGDH, MTM1, VDAC1, MATK, CINP, PLK2, MGAM, ACADS, NQO2, NUAK2, PPFIA1, DRD3, KCNMB3, TPSAB1, CMAS, FGR, PRKD1, CHRNA3, PFN2, PGAM2, NEK8, PINK1, DYRK1A, MAP3K2, SLC7A3, EEF2, MAT2A, ME3, PTS, AKAP13, DDAH1, MTHFD2, BPI, AXL, MAPK1, ALPG, EDA, HTR6, BRD3, SLC1A4, CTH, S100A11, POMC, PTK6, GABRA6, GLRX2, RABGGTA, RPL11, CDK18, RAF1, ABL2, CSNK1E, GPX1, NDUFS2, RPL23A, MYO3A, DYRK4, SSTR1, RALA, CSNK2A2, UGCG, SYK, CHRNG, ADORA2B, PRKCG, LHCGR, RDH5, OPRM1, LIMK1, SIK1, B4GALT4, ABL1, SNU13, SLC22A5, FASTK, HIBCH, MMAA, PAPSS1, MMP27, COX8A, CD4, CLPS, NDUFA10, PIP5KL1, ERBB2, MAP3K6, STK16, FDX1, DGKZ, ROR1, CD247, ASRGL1, ANXA5, TUB, PVALB, MYL6B, PRKCA, OXCT1, RPS6KL1, CDK20, PTPN14, PPP1R15B, CHIT1, GRM7, PDK3, PRKG1, PTPN9, JAKMIP1, CYP2C8, PRDX5, DCLK2, NME6, GLYATL2, DUSP23, BBOX1, EFNB2, SLC16A1, LPA, FFAR1, MAP2K5, IRAK4, CAMK1, PPP2R5B, MMP17, KRTAP5-2, ROS1, ROCK2, ATP1A1, MTMR4, CAT, GABRA3, RPS6KA5, PNMT, GRIN3A, PI4K2B, AMT, PHPT1, PPM1B, PHKG1, STK35, SLC25A29, HSD17B7, OXSR1, PANK2, CHRM1, L3MBTL1, MMP1, PRKAG3, C1QB, OAT, PITPNA, NPR2, ALDH4A1, HTR7, PIK3C2A, AKAP1, TNFSF11, PIM3, PXK, PRKAR1A, AK3, CDK6, NEK1, MAPK15, SCLY, TAF1L, NEK6, CYB5B, INPP5K, CTDSP1, PPP1R3D, TH, TMPRSS15, SBF2, DLD, PRDX2, LCK, LAMTOR3, STK17B, RPL10L, MOCOS, PPP1R15A, HIPK4, PIK3C3, DUSP14, ALPK2, LRRK2, MAP2K3, SERPIND1, GNLY, DUSP21, PPP1R7, AAK1, LTF, MET, PAH, MMP8, NGF, FRK, PTGER4, FARSB, FES, CASK, KCNN4, SQLE, RXRG, PRKCQ, MELK, CHRNA9, LDHC, SI, LALBA, NT5M, BMX, HTR1D, TNNC2, PPT1, CTSG, KCNH7, FABP6, EIF2AK4, PIK3R3, HTR3A, NRK, CDKL4, GUCY2F, CDK16, HAGH, FLT3, MAPK4, PHKA2, PPP1R3B, TST, EPOR, AK7, SLC19A2, KRT8, PNLIPRP2, ME2, CDK1, IGSF10, OGDH, KCND3, BGLAP, NUDT9, ACVR1C, SCN10A, SLC22A4, IARS2, PPP5C, MAPK8, HARS1, MAP3K3, UGDH, PPP1CB, GCA, RNGTT, ADRB3, GET3, CDK17, RDH8, PPP2R1B, PRKAR2B, KCNC4, SLC25A2, CA9, GSTK1, PRDX6, TRAPPC4, CA11, GRIN2C, CDKN2D, CEACAM1, AMY2A, EPHA10, CSNK2A1, FGG, PDHA1, BLK, CYC1, NPY2R, TPD52L3, ADRA2B, PRKAG1, PDGFRA, PTPDC1, SLC36A1, ADORA2A, CTSH, ACOT13, CD52, NSDHL, SRC, MAP3K15, TUBB3, GLRA1, ITPKB

Column: 41419_2025_7719_MOESM3_ESM.xlsx-Sheet1-Common_to_all
Genes (37): DTYMK, GAPDH, COX5A, PPP1CB, HARS1, NFS1, TUBB, CHRND, METAP2, CCT3, PLOD1, NDUFA1, BDKRB2, RNGTT, ATP6V1B2, CDK12, KARS1, OXCT2, RSL24D1, ABCE1, TUFM, TYK2, TRAPPC1, AARS1, NARS1, RABGGTA, LARS1, NDUFB7, ATP6V1A, CMPK1, PTPN23, METAP1, ADCK5, RPL3, NDUFA5, GSTA2, SOD1

Column: 41419_2025_7719_MOESM3_ESM.xlsx-Sheet1-3D_7_2D_7_14
Genes (54): HTR1A, FCRL2, COX7C, EPRS1, OGFOD1, SPIRE2, NDUFS5, HAGH, CELA1, PKM, PLPP1, NSF, AK4, EEF2, P4HB, KCNN2, HRH2, NDUFS2, SRMS, NOXO1, UQCRC1, COL2A1, NSDHL, CD247, NR1I2, IDH3A, MASTL, S100A2, HTR1B, ITGA2B, CDK7, CUTA, BUB1B, RPL23A, AANAT, PPP1R1C, SQLE, RPL8, ATP5F1C, SUCLA2, CDK11A, VARS1, TAT, BHMT, PKN2, TAF1, TRAPPC4, CALM2, BCAT2, LAP3, CHIA, PRKAR1B, ADSS1, NDUFS3

Column: 41419_2025_7719_MOESM3_ESM.xlsx-Sheet1-3D_14_2D_7_14
Genes (128): GLRX, UBA1, PANK2, TPI1, TK1, EPOR, PMVK, RIOK1, PLOD3, CFL1, HK2, SNRPA, GSS, CD3D, PPIB, TUBA8, PSMA2, GGPS1, HACD2, TRIM28, CLPX, PPP2CA, CDK9, GUK1, CA14, MAP3K7, OPRK1, UQCR10, PLA2G7, TRAPPC6B, MTOR, AMHR2, MARCKS, KCNN1, PTPN11, DUSP15, IARS1, MMP20, ATP5F1A, PNKP, GNGT1, PISD, CDK4, NDUFB9, DHODH, RABGGTB, PRKRA, PCYT1A, TRAF3IP3, CDK6, YARS1, MAP2K3, WARS1, NPC1L1, PDGFRB, PACSIN3, LSS, SNAP23, CALY, YARS2, IGF1R, PGK1, VDAC3, EGLN1, CYB5B, DDX39B, CDC7, PGD, CANX, ACAT2, FARSB, PRODH, SIGMAR1, HGS, S100A1, OGDH, PRP4K, PADI1, IP6K2, CSF1R, PPP2R2A, THAP12, TNNI3, PIK3CA, PPP1R8, ETNK2, FARS2, ATP5F1B, ATP6V1C1, PFN1, MVK, TRRAP, HPN, AKAP7, MTHFD2, LSM6, SLC7A8, COXFA4L2, ELP1, SGK2, NDUFB10, TRAPPC3, MAPKAPK5, TPTE2, GRK2, MAN1B1, AMY2A, CD3G, TRAPPC6A, TSKS, MAPK14, MMP24, MAT2A, ALDH5A1, DARS1, SERPINB6, SLC13A2, CALM1, NDUFA10, PI4KB, SYNC, FNTA, PPP1R2, PPME1, WNK1, DUSP16, RPL37, TYR

Column: 41419_2025_7719_MOESM3_ESM.xlsx-Sheet1-3D_7_14_2D_14
Genes (9): CACNA1D, ZAP70, KCNMB4, KRTAP5-2, SCNN1D, SLC7A4, GABRP, AKAP1, ROR2

Column: 41419_2025_7719_MOESM3_ESM.xlsx-Sheet1-2D_14_3D_7_14
Genes (14): CDK3, PPCDC, NMT1, HSD17B10, PTPDC1, FCGR3B, GRIK2, PPP1R14D, OGFOD2, MTMR6, PRNP, EGLN3, PAEP, SCARB1

Column: 41419_2025_7719_MOESM3_ESM.xlsx-Sheet1-2D_7_14
Genes (303): CSNK1A1, NDUFB3, NR1H3, AK2, BDH1, CINP, TNNC2, ADRA1B, CGA, CKS2, ADRB2, RIDA, MAST3, C1QA, INPP5E, HMGCS1, DGKZ, GCK, PPM1D, C1QC, MOK, SHARPIN, GPX8, CDK10, PRKACB, SNU13, OPRL1, BUB1, RNASE3, NPPB, PTPRA, GPX3, ACTA1, ALPI, TP53RK, SERPINA5, ARPC2, RAB7A, PPP4C, PRX, NQO1, GGCX, NAPB, PDF, FECH, NARS2, AMN, S100B, S100A12, HSPA5, EHHADH, AURKB, PLAU, DHPS, ATR, SLC22A4, CASP7, NUDT9, CANT1, KAT2A, PPP1R11, HPD, RPIA, CHRM4, SUCLG2, SLC6A4, NDUFC1, KRTAP5-3, SACM1L, ALDH3A1, LAMTOR3, PRKCZ, TLR2, C4A, AFG3L2, PTPN7, SLC25A18, ILK, ITPA, FDX1, SCNN1A, PPA1, PSTPIP2, FDXR, NME2, CDK1, RPL15, MAP3K1, SLC9A1, PTPA, S100A13, ACTR2, PVALB, UQCRQ, VDAC2, SLC36A1, CDKL2, PPM1M, NDUFS8, HMGCR, STK10, PPP2R3B, EPHA10, SLC6A2, LCK, PPP1R12A, WDSUB1, CPE, MYLK, ARPC3, CTDP1, PKMYT1, CTDNEP1, PPP6C, HIBCH, C17orf75, PTPN1, SLC12A2, SLC16A3, SPTLC1, RIOK2, KIF3B, HSD17B7, MAPK8IP1, NDUFA2, DHFR2, NEK2, SCN2A, FARSA, SCYL1, PPM1F, NME6, GNAT1, MPRIP, RPL13A, PAPOLA, PRKACA, GUSB, FBP1, PPP1R14C, MYL12A, CA9, EGFR, TH, CYTH3, NRBP1, TSSK3, PDE6G, KAT5, RPL19, PDPK1, CAMLG, GNLY, CNKSR1, MAPK8IP2, SLC6A7, CTSF, FGF4, GABBR2, IDH3B, NDUFAB1, SLC6A9, PXK, LTC4S, PRKDC, STK16, DOLPP1, DPH5, HADHA, SLC18A2, AARS2, ARF1, AHCY, TUBA1B, FGR, ACACA, FNTB, CYP2C8, SDSL, PAK6, PPP1R10, NCAN, GSTO1, PIK3R4, CAVIN4, ASGR2, SRC, TARS1, STK4, CARTPT, HUNK, TARS2, P4HA1, SIGLEC1, PDPR, ARSA, GSTA3, ADAM33, MAP4K1, BCR, SMG1, PRKAG1, CKS1B, MTMR12, GNRHR, DUSP2, RPL11, NDST1, ARPC4, PPP1R9B, GCSH, UGCG, MYLK2, NDUFS6, EPS8L1, AKAP10, AURKAIP1, KCNQ2, PKN3, SSB, CA11, PTGIS, CACNB1, PDGFRA, PPFIA2, ODC1, DBF4, LIAS, NDUFV1, BRD4, PLK1, ZC3HC1, SPTLC2, PRSS3, PTK6, PPP1CC, PPM1G, AMT, PCSK1, CDC25B, ACSL3, EPX, PPP1R7, PPIH, PPP1CA, CHRNA7, GNE, SOAT2, NEK4, CDK18, PGGT1B, CHRNB3, CDK5R1, NDUFC2, TEK, VKORC1L1, NDUFB6, DCXR, SGK1, RDH5, RPS6KA4, FAAH, CHEK1, GSTT2, HMOX2, STKLD1, S100P, CFD, MAP2K7, SKP1, SEPSECS, FGFR3, STK35, PRG2, PPIA, RPL23, FFAR1, STYXL1, MAP3K4, MYH14, GNMT, TTK, PTPMT1, DUT, CLEC3B, GFER, GPX6, GAD2, PI4KA, LCMT1, OAZ3, PPP1R15B, WEE1, FN3KRP, MUC2, CYTH2, COX7B, DCD, CTRB1, PLK4, MATK, SBK2, SLC7A1

Column: 41419_2025_7719_MOESM3_ESM.xlsx-Sheet1-3D_7_2D_7
Genes (14): MTFMT, CHRNE, ERN2, TIE1, PTGER1, SLC25A22, NUAK2, STMN4, KRT8, PHGDH, LMTK1, PAH, CLPS, MAST4

Column: 41419_2025_7719_MOESM3_ESM.xlsx-Sheet1-3D_14_2D_7
Genes (18): AKT2, CRH, SIRPA, ASPA, NDUFB4, FLT3LG, PDXP, PNPO, CALR, PHOSPHO1, PSAT1, SLCO2B1, HCN2, GCA, COMP, BCHE, COX7A1, GRIN1

Column: 41419_2025_7719_MOESM3_ESM.xlsx-Sheet1-3D_7_2D_14
Genes (19): PDE9A, MGST3, NDUFA8, SLC18A1, PARS2, ALPK1, SV2A, PFKM, AZGP1, ACVR2B, RPS6KA1, ERBB2, ASRGL1, INPP5A, PYCR1, PIK3CD, DRD3, CAST, PECR

Column: 41419_2025_7719_MOESM3_ESM.xlsx-Sheet1-3D_14_2D_14
Genes (54): RIPK3, CACNA1S, PTPRN, ABAT, CAPN1, MMP1, CTSG, LIPT1, CIT, PLIN3, MAPK8, MAP1A, MYLK4, ACADS, LCT, RIPK1, RAMP2, CP, HRH3, IRAK3, SIRPD, GART, FCSK, IL3RA, MED1, TOP1MT, SHMT2, NUCKS1, GET3, AURKA, GPD1, CKM, CAMK1G, CES1, CAMK2B, POR, MASP2, GRK7, PCBD1, PPP2R1A, HLCS, ACAT1, CTDSP1, SORCS3, COX6A2, VRK1, NMNAT1, CDC42SE2, ABCC2, ELANE, DCPS, GLYATL2, NAGLU, SPINK6

Column: 41419_2025_7719_MOESM3_ESM.xlsx-Sheet1-3D_7_14
Genes (85): TPSAB1, NEK3, GABRQ, GRIK5, KCNN3, C5, BLVRA, IKBKE, RAF1, VAMP1, CROT, ART1, KCNC4, SLC25A4, JAK2, CDC14A, GCGR, SCN4B, ALPG, PPARD, TAF1L, STK26, PRKAG3, CDA, CUBN, LTF, ROCK1, SSTR5, PTPRM, HIPK4, KLK6, TRPM7, PPM1B, CHRNA9, F10, QDPR, CTSL, KCNA4, OXTR, TRDMT1, STK11IP, PRSS1, HSD11B2, SLC6A1, SLC12A3, CA6, MAPK7, SLC13A1, TSSK1B, SH3KBP1, ACACB, MYO3A, CDKL1, PPP1R1A, ACY1, THRA, P4HTM, DMPK, DCLK1, SFTPA1, GABRR2, PIM1, B4GALT2, SCN2B, DYRK2, BEGAIN, GZMB, DUSP21, MAPK1, B2M, EXTL2, HTR2A, MAP2K2, GM2A, NR1H4, LIMK1, LDHAL6B, NDUFS1, NMT2, SLC25A13, HADH, GKAP1, ACP5, CDKN2A, AKAP4

Column: 41419_2025_7719_MOESM3_ESM.xlsx-Sheet1-2D_7
Genes (71): LMTK3, TESK1, B4GALT1, SLC25A20, MTNR1A, WNK2, TSSK6, SLC16A5, MAP3K19, CTSV, GOT2, REN, ST14, TAB1, COMTD1, MAP3K6, MADD, TLK2, PHKG1, CS, PHPT1, NR1I3, PRKD1, CHKA, KCNH7, CRB2, NDUFA7, GSTM4, NRBP2, PRKAR2B, CFB, CAMKV, CALM3, MTMR4, SERPIND1, PLAUR, S100A4, IDE, F2R, CDK13, ALPL, SLC22A5, PFN2, DNTT, PIM3, ADH1B, TUBB2B, CHKB, DGKE, TRIB1, EFNB2, GPRC5A, NISCH, RBP3, NMRAL1, FRK, DLG4, SLC22A6, UCKL1, ARPC1B, PPP5C, SAR1B, PNMT, PGA3, CMAS, APRT, DUSP8, RIPK2, PPP2CB, PRAG1, ELSPBP1

Column: 41419_2025_7719_MOESM3_ESM.xlsx-Sheet1-2D_14
Genes (170): CAMK1D, SKP2, CSK, TPD52L3, PKN1, SUCLG1, ALLC, ACYP2, KIT, CD1D, SDS, AK3, ASS1, SYK, EPHA4, SMOX, PFAS, BRDT, SLC6A3, FPGS, INS, PPEF2, RPS6KB1, ALAS1, ABCG1, CTH, HLA-B, P3H1, PRKAB1, CSNK2A1, WHR1, TAB2, MAPKBP1, ATP1A1, SRPK2, AXL, SLC25A15, STK17A, CDK5, SSTR1, MCFD2, CMA1, DLAT, NADK, DUSP22, NDUFA6, SPHK2, NLK, OXSR1, OPLAH, F13A1, RYR1, GRIK4, S100A11, PIK3CG, DHCR7, GFUS, DSTN, SDHA, SNX3, EIF2AK2, MAN1A1, CYC1, PGAM2, ILKAP, EARS2, CYP3A5, C8G, BAIAP2L1, EN2, C1QB, CPT2, NPR1, CA12, INPP5K, PTP4A2, NDUFB5, ITPKC, LTK, PTH, OAT, UROD, NDUFS4, MAPKAP1, GALK1, GLS, AK7, ACP4, GSK3A, PPP1R3C, CA5A, PHYH, CACNA1C, CDKN3, CAMKK2, SBK1, GOT1, GRIA3, MSRA, SLC1A3, PPP2R5B, PNLIPRP2, TLK1, EPHB4, MLKL, INSRR, CYP4A11, PGK2, MBL2, CDC25A, BRD2, PLK2, MKNK2, TAOK2, DDR2, SLC25A2, GRIN3B, CCL8, ARF4, MMACHC, CDK8, CPB1, HSD17B11, ALDH9A1, PTPN22, SEC14L4, CACNB3, PIK3C3, BRD3, PARK7, TXK, NR1H2, MAP3K11, PITPNA, PCTP, TBXA2R, RETSAT, CDK20, OAZ2, ACAN, CSNK1D, PPFIA1, FTL, LGALS7, HLA-A, CNR2, FGFR1, PPP1R3B, TBXAS1, TPH1, LY96, EPHB2, UGT3A1, CLPP, CDK5R2, HEXB, CYGB, MAST1, CYP2C18, RNASE4, KCNK1, MMAB, MOCOS, ARL1, GLRA1, ERO1B, FADS1, CSNK1G3, DLD, NTRK1

Column: 41419_2025_7719_MOESM3_ESM.xlsx-Sheet1-3D_7
Genes (186): TWF1, PEAK1, PTPRH, AKAP9, NME7, OTC, DUSP3, NUAK1, PADI4, SPTLC3, MERTK, RIOK3, TK2, PTPRG, SORD, GSTA5, EPHA3, BHMT2, CHM, MAPKAPK2, COQ8B, MAPKAPK3, PPAT, PIK3R5, KCND2, PPEF1, GLYAT, ITPK1, CELA2A, PAK2, PDE3A, QPRT, CEACAM5, GPT2, MOS, MS4A1, ADRB3, IMPA1, CERK, IGSF10, MMP11, LIPF, LGSN, CDK19, TAAR1, ACP6, GLUD1, VRK3, PTDSS1, LIMK2, AKR1B1, IRAK1BP1, IRAK2, PIK3R3, STK32C, MAP3K15, PDP1, TTN, PFKL, KDM5D, CKB, CTDSPL, PDE10A, EPHA1, ADH4, MAP4K4, RXRG, PPP1R15A, XYLB, PPP3CA, PCSK2, PRKG2, FLT3, GSTA4, RET, PFKP, GNB1, MS4A2, AKAP13, IFNGR1, TBK1, HSPB8, INPPL1, RPS6KC1, PPP3CC, ADRA1D, SYTL4, PSTPIP1, KYAT1, BMX, SYN1, ACE2, PRKCE, CYP2C9, ARL5B, SHPK, GABRA4, TLR7, GRK4, LGALS2, DRD2, PIP5K1B, NCOA5, SCN9A, SCYL3, RALA, CDH5, DUSP7, KCNJ5, PAM, SMPD4, PRDX5, PTPRD, ABL2, PDK3, CA2, FN3K, MST1R, PTPN4, PVR, ADORA3, PTGS1, PTPRC, EPM2A, CHRFAM7A, GRIA2, TGFBR2, ACHE, GLS2, STK39, KCNJ11, MAPK13, CASK, PTPN2, GCDH, SLC7A3, PTPRB, CXCL10, NEK5, CLCNKA, TRPM6, FCER1A, AGXT2, DUSP11, NR3C2, MTM1, AK8, KCND3, GRIA1, SLC13A3, SLC12A4, TNIK, STK36, CHRNB1, CDC42BPG, PPP1R12B, HAO2, PDP2, FTH1, MAPK9, GRIK3, MYH7, SEC14L3, NGF, CSNK1G1, STK24, GMDS, PTPRK, RDH12, GRM7, TSSK4, GUCA1A, CTSK, ABL1, CPA1, MTRR, CRYBB1, AGTR1, SERPINB2, KCNJ1, KRT7, CLK2, MAP3K8, PTPN21, CAMK2A, MAP3K10

Column: 41419_2025_7719_MOESM3_ESM.xlsx-Sheet1-3D_14
Genes (271): PINK1, GAD1, RAB5A, SCN1A, STRADB, HASPIN, F9, MET, CA3, GABRG1, SSTR2, GRIN3A, SLC8A1, GRM8, BPI, IARS2, CRAT, INPP5J, ALDH4A1, HTR1D, ALPK2, DDAH1, MGST1, EPHB6, GIT2, ISG20, ADH5, HNMT, FST, HIPK1, DHRS4, PDE1B, CDK2, GRK3, PRKCH, PRDX2, CAT, GABRB3, PIP5K1C, ESD, CD4, GPX1, FAH, SLC25A5, MAPK6, AVPR1B, LRP1, TNK2, GPX5, ABCC8, DGUOK, DSTYK, STK17B, PDC, ATP2A1, PDE4B, HSD17B8, KCNK9, SLC1A1, MAN2A1, SSH3, CHRNB2, AADACL2, ECE1, TRIM24, TPMT, CSAD, ATP4A, MAP4K5, EEA1, PRKCA, SYT2, MTMR3, MTMR2, RDX, GYG1, CCR5, PTGER3, CERKL, CKMT2, PRKX, LTA, PKIG, HIBADH, DGKA, PAPSS1, CYP2D6, CA4, STK32A, KSR2, FCER1G, KYAT3, VWF, CDK16, CHRM1, JAKMIP1, PLEKHA4, P2RY12, ACSL1, HAL, DRD5, TRPA1, ACP2, MC2R, BRSK1, MMP8, HSPG2, SRR, PCK1, HIPK3, GABRA1, CD3E, MYO3B, LHCGR, CXCR1, ATP2C1, GPX2, GABRE, KCNE1, PSAP, AK1, LMAN1, PTPRN2, DAPP1, DGKB, WNK4, FGB, ENPP3, PIK3R2, ARHGAP26, SNRK, DHRS11, RAMP1, TXNDC12, KCNQ1, RBKS, SPHKAP, CTSS, KALRN, TSPO, ACE, CHRNA4, EPHA5, DDC, TLR8, CHRNB4, CHRM5, IL2RB, RYK, ZMYND8, NEU1, YES1, IDH3G, TEX14, MMP17, GLDC, DGKD, CPO, LCN2, SLC25A12, GLIPR2, PIKFYVE, BRSK2, GHRHR, STK33, AMY2B, AKR1B10, OBSCN, PPP2R5E, GALM, SLC29A1, KIF1A, HNF4G, AKT1, PIPOX, BBOX1, PADI2, PTPRO, KCNH2, SLC7A2, FLT4, PPP1R3D, HTR1E, HTR2B, PLPP2, MYLK3, SLC7A9, IL6R, CHIT1, AASS, TFPI, OAS1, DUSP23, BLK, PPM1A, DDR1, NPR2, OXT, PLPP3, DNPEP, PIP, MMP7, DARS2, L3MBTL1, PSKH2, CHRNA3, HIPK2, TFF2, C3, NEK1, ULK4, HTR6, CACNA1A, TRPV3, PTGER4, PPP2R2D, ADRB1, CIB3, NPSR1, PGLYRP3, JAK1, GRM4, NT5C, TACR1, F5, TMLHE, PPM1L, PMP2, SCPEP1, AKAP8, PPTC7, GABRB1, MMP26, AKAP3, KLK1, PTPRS, NNMT, TPTE, SLC22A11, GABRR1, PTPN6, GLTP, GK, PIGA, ITGAL, ROCK2, CYSLTR1, UGP2, PLK3, SLK, RPS6KA5, ACVR1C, NT5C2, HLA-DQA2, MAPK8IP3, KCNMB3, OPRD1, ME2, MUSK, AKAP11, PPP1R1B, PRLR, MAPK10, GLRA2, GABRA2, ACOT13, G6PC1, NTSR2, MGST2, KCNJ3, PRKAA2
